Source: Rummagene, which extracts columns of genes from supplementary tables. Genes are given as human symbols even where the study used another organism, and not in the table's order.

Genes (12): NFIL3, FLT3LG, NCAM1, IL7R, KITLG, KLRK1, IL2, GATA3, IL15, ID2, IL2RB, IL7
Column: itt-13-183.nxml-Table_2-Marker_Transcription_Factor_Reported_for_tNK-Cells

Paper: PMC10979679
